Paper: PMC8202011 (part 6 of 6)
Gene lists read by software from the paper's tables and supplementary files (Rummagene). Names were converted to human gene symbols, whatever the organism studied; row order is not kept.

Column: DataSheet_6.xls-Epi-gene_id
Caption: Click here for additional data file
Genes (1798): AAK1 AAMDC ABCB1 ABCC4 ABCF1 ABHD11 ABHD14B ABI2 ABT1 ACAA2 ACADL ACADVL ACAT1 ACIN1 ACSS2 ACTB ACTG1 ACTN4 ACTR3 ACTR6 ACVR1B ACY3 ACYP1 ADAM10 ADGRG1 ADIPOR1 ADIRF ADK AFDN AFF1 AFF4 AFG3L2 AFTPH AHCTF1 AHCYL1 AHNAK AHSA1 AIDA AIF1L AIFM1 AIMP2 AK3 AK4 AK6 AKAP12 AKAP5 AKAP8 AKAP8L AKR1B1 AKR1C1 AKR1C3 AKR7A2 AKT2 AKTIP ALDH1A3 ALDH3A2 ALDH6A1 ALDH9A1 ALDOB ALG8 ALKBH2 AMN ANAPC11 ANAPC16 ANGPT2 ANKRD26 ANKRD36C ANO10 ANTKMT ANXA1 ANXA2 ANXA4 ANXA5 ANXA7 AP2A2 AP2B1 AP2M1 AP2S1 APLP2 APMAP APOE APOL1 APP APPBP2 APPL1 APRT AQP1 AQP2 ARF5 ARFGEF1 ARFIP1 ARG2 ARGLU1 ARHGAP12 ARHGAP24 ARHGAP5 ARHGEF28 ARID4A ARID5B ARL1 ARL14EP ARL2BP ARL5B ARL6IP1 ARL6IP5 ARMC1 ARMC8 ARMCX3 ARPC1B ARPC3 ARPC5 ARPC5L ARPP19 ARRDC3 ARV1 ASAH1 ASAP2 ASF1A ASNSD1 ASXL2 ATF2 ATF3 ATG101 ATOX1 ATP1A1 ATP1B1 ATP1B3 ATP2B1 ATP5F1B ATP5F1E ATP5MC2 ATP5ME ATP5PO ATP6AP1 ATP6AP2 ATP6V1A ATP6V1C1 ATP6V1H AUH B3GNT2 B4GALT1 BACE2 BAD BAG1 BAZ2B BBLN BBS4 BCAT2 BCL2L1 BCL2L13 BCL3 BCL7A BCLAF1 BCO1 BDP1 BET1L BEX2 BEX3 BEX5 BFAR BHLHE40 BHMT BHMT2 BIRC2 BIRC3 BLCAP BMP4 BMPR2 BNIP3L BOD1L1 BORCS7 BPGM BPHL BRAF BRCC3 BRD10 BRD2 BRD8 BRI3 BSDC1 BSG BTF3L4 BTN3A2 BUB3 BUD23 C11orf58 C12orf43 C12orf75 C15orf40 C1D C1GALT1 C1QBP C1orf35 C6orf120 C6orf62 C8orf33 C9orf72 C9orf78 CA2 CAAP1 CACYBP CALCOCO2 CALD1 CALM1 CALM2 CALM3 CALU CAMK2D CAMTA1 CANX CAPN2 CAPNS1 CAPS CAPZA1 CAPZA2 CAPZB CARHSP1 CASP8AP2 CAT CBX3 CBX5 CCAR1 CCDC110 CCDC112 CCDC12 CCDC124 CCDC148 CCDC174 CCDC186 CCDC32 CCDC34 CCDC43 CCDC59 CCDC92 CCN1 CCN2 CCNG1 CCNH CCNI CCNK CCNL1 CCNT1 CCNY CCP110 CCSER2 CCT4 CCT7 CD151 CD200 CD24 CD59 CD74 CD82 CD83 CD9 CDC123 CDC37 CDC42BPA CDC42EP3 CDC5L CDH16 CDH2 CDK11B CDKN1A CDKN1B CDKN2AIP CDV3 CEBPB CEBPD CEBPZOS CELSR2 CEP20 CEP290 CEP350 CEP41 CEP89 CEP95 CFAP221 CFAP298 CFAP36 CFI CFL2 CFLAR CHCHD2 CHCHD7 CHD1 CHD2 CHD8 CHID1 CHL1 CHST9 CIAO2A CIAPIN1 CINP CISD2 CISH CITED4 CKB CKS1B CLDN1 CLDN4 CLDN7 CLDND1 CLIC4 CLIP1 CLK4 CLPTM1 CLSTN1 CLTRN CLU CLYBL CMPK1 CMTM4 CNDP2 CNKSR3 CNNM1 CNP COA3 COASY COBLL1 COL14A1 COL18A1 COL4A1 COL5A1 COMMD1 COMMD3 COMMD7 COMT COPS3 COPS6 COQ4 COX11 COX6C COX7A2L COX7B CPE CPEB4 CPNE1 CPNE8 CPVL CRBN CRCP CREB1 CREBRF CREG1 CRIM1 CRLS1 CRYZ CS CSDE1 CSGALNACT2 CSNK1D CSNK2A1 CSNK2B CSPP1 CSTB CTDSPL CTR9 CTSC CTSD CTSL CUBN CUEDC2 CUL5 CUX1 CWC27 CWF19L2 CXADR CXCL14 CXCL2 CXCL3 CYB5A CYB5B CYB5D2 CYBA CYC1 CYCS CYP1B1 CYP20A1 CYSTM1 DAB2 DALRD3 DAPK1 DBI DBT DCDC2 DCTN2 DCTN3 DCTN6 DDC DDIT3 DDIT4 DDIT4L DDRGK1 DDT DDX17 DDX21 DDX3Y DDX42 DDX5 DDX52 DEFB1 DEGS1 DERL2 DGCR6L DGUOK DHPS DHTKD1 DHX8 DIAPH2 DKC1 DMAC2L DMTF1 DNAAF2 DNAI7 DNAJB1 DNAJB4 DNAJB6 DNAJB9 DNAJC21 DNAJC22 DNAJC8 DNM1L DNMBP DNMT1 DOCK1 DPM2 DR1 DRAM1 DRAP1 DRC11 DSCAML1 DTD1 DUSP1 DUSP23 DUSP3 DUSP5 DUSP6 DYNC2H1 DYNLL1 DYNLRB1 ECHS1 ECPAS EDF1 EDIL3 EDN1 EEF1A1 EEF1B2 EEF1E1 EEF2 EFCAB14 EFEMP1 EFNA1 EGR2 EHMT2 EID1 EIF1AX EIF1AY EIF2A EIF2AK4 EIF2S2 EIF3E EIF3F EIF4A2 EIF4E EIF4G1 EIF4H ELF3 ELOVL1 EMC2 EMC4 EMP1 EMP2 EMP3 EMX2 ENO1 ENPP5 ENSA EPB41 EPC1 EPCAM ERAP1 ERAP2 ERBB3 ERBIN ERCC6 ERG28 ERGIC2 ERI3 ERLIN1 ERLIN2 ERMP1 ERP29 ETF1 ETFB ETFRF1 ETS2 EXOSC8 EXPH5 EZH1 EZR F2RL1 F3 FAIM FAM107B FAM120A FAM133B FAM168B FAM174C FAM204A FAM219B FAM229B FAM3B FAM3C FARSB FBXL3 FBXO3 FBXO7 FBXW11 FDPS FER FERRY3 FGD4 FGFR1 FGFR1OP2 FGFR2 FHL1 FIGN FIP1L1 FKBP1A FLII FNBP1 FNBP1L FNBP4 FNDC3A FOLR1 FOSB FOXC1 FOXO3 FOXP2 FRA10AC1 FREM2 FRMD4A FRMD4B FSCN1 FSTL1 FTSJ3 FUCA2 FUNDC2 FXR1 FXYD2 FXYD4 FYTTD1 G3BP1 GAA GABARAPL2 GADD45A GADD45B GADD45G GALNT3 GALT GAPDH GAPVD1 GATAD2B GATC GBP3 GCA GCHFR GCLM GCNT2 GDE1 GDF15 GDI2 GGH GID8 GINM1 GIPC1 GLG1 GLRX GLS GLTP GLUD1 GLYAT GMDS GMPR2 GNAI2 GNAS GNB2 GNE GNG12 GNL3L GNPTG GNS GOLGA2 GOLGA4 GOLGA8A GOLGA8B GOLGB1 GOLIM4 GOLM1 GOSR1 GOT2 GPANK1 GPATCH8 GPBP1L1 GPC4 GPN3 GPNMB GPR155 GPR160 GPR85 GPRC5B GPX4 GRINA GRN GRPEL1 GRSF1 GSK3B GSN GSPT1 GSTO1 GSTO2 GTF2A2 GTF2F1 GTF2I GTF3C3 GUSB H1-10 H1-3 H1-4 H2AC6 H2AC8 H2AJ H2BC12 H2BC21 H2BC5 H3-3A H3C1 H3C10 H4C3 HACD4 HADHA HADHB HAX1 HDAC1 HDAC2 HDAC6 HDGF HDIP1 HEBP2 HECTD1 HERC5 HES1 HEXA HEXB HIF1A HIGD1A HLA-A HLA-B HLA-C HLA-DMB HLA-DRB5 HMGB1 HMGB2 HMGN2 HMGN5 HMGXB3 HNF1B HNRNPDL HNRNPF HNRNPUL2 HOOK1 HOOK2 HOXA5 HOXB2 HOXB3 HOXB6 HOXC10 HP1BP3 HPF1 HPN HS3ST1 HSBP1 HSBP1L1 HSD17B12 HSF1 HSP90AB1 HSPA12A HSPA1A HSPA1B HSPA2 HSPA6 HSPA8 HSPB1 HSPB8 HSPH1 HTATSF1 HUNK HYI IARS2 IBTK ICAM1 ID1 ID2 ID3 ID4 IDH2 IDH3B IDI1 IER2 IER3IP1 IFI27 IFI27L2 IFI44L IFI6 IFIT2 IFIT3 IFITM2 IFITM3 IFNGR1 IFNGR2 IFT43 IFT74 IFTAP IGF1R IGFBP2 IGFBP5 IGFBP7 IK IL32 IL6ST ILK IMMT ING1 ING3 INO80 INO80D INO80E INSIG1 INTS6 INTU IP6K2 IPO5 IPO7 IRF1 IRF3 ISCA1 ISCA2 IST1 ITGA2 ITGB6 ITIH5 ITPA ITSN1 JADE1 JHY JTB JUNB JUND JUP KARS1 KCNJ15 KCNJ16 KCNJ3 KCNMA1 KCTD1 KDELR1 KGD4 KHDRBS1 KIAA0040 KIF12 KIF16B KIF1C KIF21A KIF3A KIF3B KIF5B KIFAP3 KLF3 KLF6 KLF9 KLHDC10 KLHL24 KMT2E KMT5B KPNA6 KPNB1 KRAS KRR1 KRT18 KRT8 LAD1 LAMP1 LAMTOR2 LAPTM4A LAPTM4B LARP7 LBH LCOR LDAF1 LDHA LETM2 LGALS1 LGALS3 LGALS3BP LGALS8 LGI2 LIAS LIG3 LIN7C LITAF LLGL2 LMNA LMO4 LMO7 LNPEP LONP2 LONRF1 LPAR6 LPIN1 LPIN2 LRATD2 LRP10 LRRCC1 LRRK2 LSG1 LSM10 LSM3 LSM4 LSM5 LSR LTA4H LTN1 LUC7L3 LYPLA1 M6PR MACC1 MACF1 MAGED2 MAGEF1 MAGOH MAL MAL2 MALT1 MAN1A2 MAP1S MAP2K2 MAP3K21 MAP3K5 MAP3K8 MAP7D3 MAP9 MAPK1 MAPRE1 MARCKSL1 MARVELD3 MAT2A MAT2B MAVS MBNL1 MBP MBTPS1 MCFD2 MCL1 MCMBP MCRIP1 MDK MDM2 MEAF6 MECOM MED10 MED13 MED13L MED25 MED28 MED29 MED4 MEF2A MEGF9 MET METTL9 MFAP1 MFSD1 MIA3 MIDEAS MIDN MIF MIGA1 MINDY1 MIOX MIPOL1 MITD1 MLEC MLLT10 MMP7 MMUT MNS1 MOAP1 MOCS2 MOK MORC3 MORF4L1 MORF4L2 MORN2 MPHOSPH10 MPST MRPL11 MRPL16 MRPL18 MRPL19 MRPL23 MRPL27 MRPL33 MRPL34 MRPL35 MRPL40 MRPL42 MRPL43 MRPL47 MRPS10 MRPS14 MRPS15 MRPS16 MRPS18C MRPS23 MRPS26 MRPS30 MRPS6 MRPS7 MSANTD4 MSI2 MSL1 MSRB2 MT-ATP8 MT-ND4L MT-ND5 MT1E MT1H MT1M MT2A MTCH2 MTCL2 MTDH MTIF2 MTIF3 MTURN MUC1 MXD4 MXI1 MYADM MYO10 MYO6 MYOF NAA35 NAA38 NAA40 NACA NAP1L1 NAPG NAT10 NAXE NBEAL1 NBR1 NCBP3 NCKAP1 NCOR1 NDFIP1 NDUFA1 NDUFA10 NDUFA12 NDUFAF3 NDUFAF4 NDUFB1 NDUFB2 NDUFC1 NDUFS5 NDUFS6 NDUFS7 NDUFV1 NDUFV3 NEBL NECTIN2 NEK11 NET1 NEURL3 NFAT5 NFKB2 NFKBIA NFKBIZ NID2 NIPA2 NIPAL3 NIPSNAP1 NIPSNAP2 NMB NME3 NME4 NNMT NOC3L NOL4 NOL7 NOLC1 NONO NOSTRIN NPAT NPEPPS NPHP1 NPNT NPR1 NPR3 NPTN NR1D2 NR1H4 NR2F2 NR2F6 NR4A1 NRM NRP1 NSMCE1 NT5C3B NT5DC1 NTM NTN4 NTRK2 NUCB2 NUDCD1 NUDCD2 NUDT3 NUDT4 NUDT5 NUFIP1 NUFIP2 NUMB NUP58 NUTF2 OARD1 OCA2 OCIAD2 ODC1 ODF2L OGA OGDH OMA1 ORAI2 ORMDL2 OSBPL10 OSBPL1A OXR1 P4HA1 P4HB PA2G4 PABPC1 PACSIN2 PAF1 PAFAH1B1 PAICS PALM3 PAPOLA PAPPA2 PAPSS1 PAQR5 PAQR8 PARD6B PARN PARP14 PARP9 PATJ PATZ1 PAX2 PCBD1 PCBP1 PCBP2 PCF11 PCK1 PCMTD1 PCNX2 PCNX4 PCYOX1 PDCD10 PDCD2 PDCD5 PDCD6IP PDE4D PDHA1 PDIA3 PDK2 PDPK1 PDXDC1 PDZK1 PDZK1IP1 PEF1 PELO PEMT PEPD PERP PET100 PEX2 PEX3 PFDN1 PFDN4 PFKFB3 PFKP PFN1 PFN2 PGK1 PHACTR2 PHB2 PHIP PHLDA1 PIAS1 PIBF1 PICALM PIGR PIK3C2A PIK3R1 PIM1 PIM3 PIN1 PINK1 PITPNB PJA2 PKD2 PKHD1 PKM PKN2 PKP4 PLA2G12A PLAAT4 PLAGL1 PLCB1 PLCL1 PLD3 PLEKHA2 PLEKHA3 PLEKHF2 PLEKHH2 PLGRKT PLOD2 PLPP1 PLPP5 PLXNB2 PMAIP1 PMF1 PNISR PNPLA2 PNRC1 POLDIP3 POLR2E POLR2G POMP PON2 POP4 PPCS PPIA PPIC PPIE PPIL4 PPL PPM1A PPM1G PPM1K PPP1CB PPP1R10 PPP1R13B PPP1R15A PPP1R3B PPP1R7 PPP2R1A PPP2R2D PPP2R3A PPP2R5A PPP4R2 PRAF2 PRKAA2 PRKAB1 PRKAG1 PRKAR1A PRKCI PRKRA PRNP PROM1 PROSER2 PRPF4 PRPF40A PRPSAP1 PRRC1 PRRC2C PRRG4 PRSS22 PRSS23 PSAP PSEN1 PSMA2 PSMA3 PSMA5 PSMB2 PSMB3 PSMB6 PSMB7 PSMC4 PSMD11 PSMD12 PSMD13 PSMD3 PSMD4 PSMD6 PSMD8 PSME2 PSME3 PSME3IP1 PTBP1 PTBP3 PTEN PTER PTGES3 PTGR1 PTMA PTP4A1 PTPN1 PTPN12 PTPRF PURA PXDC1 PYURF QKI QPCT QPRT R3HDM2 RAB11FIP2 RAB13 RAB1B RAB21 RAB22A RAB25 RAB34 RAB35 RAB3IP RAB5A RAB5C RAB7A RAB8A RABEP1 RABGAP1 RAD21 RAD23A RAI14 RALGAPA1 RANBP2 RANBP9 RAP1A RARRES2 RARS2 RASA2 RASEF RASGEF1B RASL11A RB1CC1 RBCK1 RBFA RBFOX2 RBKS RBM33 RBM39 RBM42 RBM6 RBM8A RBMS1 RBMXL1 RBX1 RDH10 RDH11 RECQL REEP3 REEP5 REPIN1 RESF1 RFC3 RFX1 RGS1 RGS16 RGS5 RGS9 RHOA RHOD RHOU RIC8A RIDA RIF1 RIMOC1 RIOK2 RIPK2 RMND5A RNASEH2B RNASET2 RNF11 RNF114 RNF141 RNF144B RNF149 RNF168 RNF20 RNF24 RNF44 RNF5 RNF7 ROCK2 RPAP2 RPL12 RPL17 RPL21 RPL23 RPL26L1 RPL28 RPL3 RPL32 RPL35 RPL35A RPL36AL RPL37A RPL39 RPL41 RPL6 RPL7A RPP30 RPS15A RPS16 RPS21 RPS26 RPS27L RPS28 RPS29 RPS4X RPS4Y1 RPS5 RPS8 RPSA RRP36 RSF1 RSL1D1 RSL24D1 RSRC2 RSRP1 RTCB RTL8A RTN3 RUFY1 RUFY3 RUVBL2 RWDD1 RYBP RYK S100A1 S100A14 S100A16 S100A4 S100A6 SAFB2 SAR1A SAR1B SARAF SASH1 SAT2 SBDS SCAMP1 SCAND1 SCARA3 SCARB2 SCCPDH SCGB2A1 SCNM1 SCNN1A SDAD1 SDC2 SDC4 SDCBP SDF4 SDHD SDR39U1 SEC11A SEC11C SEC22C SEC23B SEC61G SEC62 SECISBP2L SELENOH SELENOK SELENOT SELENOW SEM1 SEMA5A SENP6 SENP7 SERINC2 SERPINA1 SERPINB1 SERPINH1 SERTAD1 SET SETBP1 SETD2 SETX SF3B1 SF3B4 SF3B5 SFRP1 SFT2D2 SGCB SH3BGRL3 SH3RF1 SH3YL1 SHISA3 SHMT1 SIGIRR SIN3A SINHCAF SKA2 SLBP SLC12A1 SLC16A7 SLC20A1 SLC22A17 SLC22A2 SLC25A1 SLC25A11 SLC25A25 SLC25A29 SLC25A36 SLC25A37 SLC25A39 SLC25A5 SLC29A1 SLC2A1 SLC35B1 SLC35E1 SLC38A1 SLC38A11 SLC38A2 SLC39A1 SLC39A4 SLC44A2 SLC4A11 SLC4A4 SLC5A3 SLC6A12 SLCO3A1 SLCO4C1 SLIRP SLIT3 SLK SLPI SMAD1 SMAD5 SMAD7 SMAD9 SMARCA1 SMARCD1 SMC3 SMCHD1 SMCR8 SMG6 SMIM19 SMIM5 SMOC2 SMPD1 SMU1 SMYD4 SNAP29 SNRK SNRNP27 SNRPA1 SNRPB SNRPD3 SNRPG SNRPN SNTB2 SNX10 SNX17 SNX27 SNX29 SNX3 SNX4 SNX9 SOCS3 SON SORL1 SOSTDC1 SOWAHC SOX4 SP3 SPAG1 SPAG17 SPAG7 SPATA13 SPATS2L SPICE1 SPINT2 SPOCK1 SPOP SPP1 SPRYD7 SPTY2D1 SQSTM1 SREK1 SREK1IP1 SRGAP1 SRP9 SRRM2 SRRT SRSF10 SRSF3 SRSF5 SRSF7 SSNA1 SSPN ST14 ST3GAL6 STARD3NL STAT1 STAU1 STC1 STRBP STRN STUB1 STX12 STX16 SUCLG1 SUCLG2 SUCO SUDS3 SUGP2 SUGT1 SUMO1 SUMO2 SUMO3 SUN1 SUPT5H SYF2 SYK SYNGR1 SYNGR2 SYPL1 SYT10 SZRD1 TACC1 TACSTD2 TAF1D TANK TAOK1 TAOK3 TAPBP TASP1 TAX1BP1 TBC1D1 TBC1D4 TBC1D5 TBCA TBCB TBXAS1 TCAIM TCEA2 TCEA3 TCEAL3 TCEAL4 TCEAL9 TCF12 TCF7L2 TEAD1 TENT4B TERF1 TERF2IP TEX10 TFAM TFF3 TFPI TGFBR2 TGIF2 TGM2 TGOLN2 TGS1 THAP1 THBS1 THOC7 THUMPD2 THYN1 TIMCC TIMM17A TIMM21 TIMM29 TIMM44 TIMM8B TIMMDC1 TIMP3 TINAGL1 TIPRL TLE5 TLK2 TLN1 TLN2 TM4SF1 TMA16 TMBIM1 TMCO1 TMED2 TMED4 TMED7 TMEM106B TMEM106C TMEM109 TMEM116 TMEM123 TMEM167B TMEM176B TMEM179B TMEM183A TMEM208 TMEM213 TMEM219 TMEM245 TMEM259 TMEM38B TMEM50B TMEM51 TMEM54 TMEM98 TMPO TMSB10 TMSB4X TMTC3 TMX3 TNF TNFAIP8 TNFRSF12A TNFSF10 TNS1 TOB1 TOM1L1 TOP1 TOR1AIP1 TOR1AIP2 TPD52 TPD52L1 TPM1 TPM4 TPP1 TPST1 TRA2A TRA2B TRAM2 TRAPPC1 TRAPPC2B TRIM13 TRIM28 TRIM38 TRIM56 TRMT11 TRMT61B TSC22D1 TSC22D2 TSHZ2 TSLIG2 TSPAN1 TSPAN12 TSPAN3 TSPAN6 TSPYL2 TSR2 TSTD1 TTBK2 TTC1 TTC9C TTF1 TUSC3 TXN TXNDC16 TXNIP TXNL4A TYW3 UBA6 UBAC1 UBAC2 UBAP1 UBAP2 UBC UBE2D1 UBE2D2 UBE2E2 UBE2G2 UBE2J1 UBE2L3 UBE2N UBE2Q2 UBE2V2 UBE2W UBLCP1 UBTF UBXN1 UBXN2A UBXN6 UCHL1 UFC1 UGP2 UGT2B7 UHMK1 UMOD UPF3A UPF3B UQCR10 UQCRHL UQCRQ URI1 USP22 USP27X USP47 USP54 USP7 USP9X USP9Y UXS1 UXT VAC14 VAMP3 VAPB VAT1 VCAM1 VCP VEZT VPS13C VPS29 WASHC2A WBP2 WDR43 WDR83OS WFDC2 WLS WNT7B WWC1 WWC2 WWOX WWTR1 XIAP XRCC1 XRN2 YAF2 YBX3 YEATS4 YIPF3 YIPF6 YME1L1 YPEL3 YPEL5 YWHAE YWHAH YWHAQ YY1 ZBTB21 ZBTB35 ZBTB38 ZC3H13 ZC3H14 ZC3H15 ZC3H7B ZC3HAV1 ZCCHC10 ZDHHC12 ZFAND1 ZFAND6 ZFHX3 ZFP36 ZFP36L1 ZFYVE16 ZHX3 ZMAT3 ZMPSTE24 ZNF181 ZNF197 ZNF22 ZNF280D ZNF292 ZNF302 ZNF331 ZNF334 ZNF33B ZNF354B ZNF428 ZNF44 ZNF486 ZNF570 ZNF580 ZNF599 ZNF605 ZNF611 ZNF622 ZNF655 ZNF770 ZNF827 ZNRF3 ZRSR2

Column: DataSheet_6.xls-Mac-gene_id
Caption: Click here for additional data file
Genes (1130): AAK1 ABCA1 ABHD12 ABHD2 ABI1 ABRAXAS2 ACAP2 ACAT1 ACER3 ACO2 ACP1 ACP5 ACTG1 ACTN4 ACTR2 ACTR3 ADGRE5 ADISSP ADSS2 AFDN AHCYL1 AIDA AIG1 AKAP12 AKAP7 AKIRIN1 ALAS1 ALDH6A1 ALDOB ANAPC11 ANAPC16 ANKRD26 ANKRD49 ANO6 ANXA1 ANXA2 ANXA5 AOAH AP2A2 AP2B1 AP2S1 APIP APOC1 APOE APPL1 APRT AQP2 AREG ARHGAP10 ARHGAP17 ARHGAP25 ARHGAP29 ARHGAP5 ARHGAP9 ARID5B ARL4C ARL5B ARMC8 ARPC3 ARPP19 ASAH1 ASH1L ASPH ASRGL1 ATF3 ATF6 ATOX1 ATP1B3 ATP5MF ATP6V0A1 ATP6V0E1 ATP6V1G1 ATXN10 ATXN2L B2M BAG1 BAG3 BBX BCAP29 BCAS2 BCL10 BCL2A1 BCL6 BHLHE40 BICD2 BKGD BLCAP BLOC1S2 BNIP2 BPTF BRD2 BRI3BP BROX BTBD7 BTG1 BTG2 BTK BUD23 C12orf57 C1QA C1orf162 C1orf54 CACYBP CADM1 CALCOCO2 CALM3 CALR CAMSAP2 CASP1 CASP8AP2 CBX1 CCDC18 CCDC28A CCDC43 CCDC47 CCDC59 CCDC90B CCL2 CCL3 CCL3L1 CCL4 CCL4L2 CCL5 CCN1 CCND1 CCNI CCNL1 CCNY CCR5 CCT5 CCT6A CD163 CD164 CD180 CD24 CD300A CD302 CD47 CD48 CD63 CD69 CD82 CD83 CD9 CD99 CDC42EP3 CDC42SE1 CDK19 CDK6 CDKN1A CDV3 CEBPB CEBPD CELF1 CELF2 CEP135 CEP350 CEP63 CES2 CFAP97 CFD CGAS CH25H CHCHD7 CHMP1B CHMP2B CHMP5 CHORDC1 CHUK CHURC1 CISD3 CITED2 CKS2 CLCNKB CLDN4 CLEC10A CLK1 CLK4 CLN5 CLTC CLU CMBL CMPK1 CNIH4 CNOT2 CNOT4 CNRIP1 CNTRL COMMD3 COMMD7 COMMD9 COPB1 COX20 COX6C COX7A2 COX7B COXFA4L3 CREG1 CREM CRIP2 CRTAP CRYAB CSF1R CSNK1D CSNK2B CSRNP1 CSTB CTCF CTNNA1 CTR9 CTSA CTSD CTSH CTSL CTSO CTSZ CUBN CUL5 CXCL1 CXCL12 CXCL2 CXCL3 CXCL8 CXCR4 CXorf38 CYB5A CYBB CYFIP2 CYLD CYSLTR1 CYTH1 CYTH4 DAAM1 DAD1 DBNL DCAF6 DCLRE1C DCTD DCXR DDIT3 DDX24 DDX3Y DDX46 DDX5 DDX50 DEFB1 DEGS1 DGCR6L DHFR DHX36 DIPK2A DNAJA1 DNAJB1 DNAJB14 DNAJB4 DNAJC10 DNAJC8 DNASE2 DNM1L DPY30 DRAM1 DSC2 DUSP1 DUSP10 DUSP2 DUSP23 DUSP5 DUSP6 DYNC1LI2 E2F3 EBNA1BP2 ECHDC1 ECI2 EEF1D EEF1E1 EGFL7 EGR1 EGR2 EHMT1 EIF1AX EIF1AY EIF1B EIF2A EIF2S2 EIF4A2 EIF4A3 EIF4G3 EIF6 ELOB ELOVL1 EMC2 EP300 EPB41L3 EPCAM ERC1 ERGIC3 ERLEC1 ERP44 ETFA ETHE1 ETV6 EWSR1 FABP5 FAM111A FAM174C FAM177A1 FAM204A FAM50A FBL FBP1 FBXL5 FBXO7 FCER1A FCGR2A FCGR2B FCGRT FER FERMT3 FGD4 FILIP1L FIP1L1 FKBP5 FLOT1 FMR1 FNBP1L FNDC3A FNDC3B FNTA FOS FOSB FOXN3 FPR3 FSCN1 FTH1 FTL FXYD4 FXYD5 FYRD1 FYTTD1 G0S2 G3BP2 GABARAPL2 GADD45A GADD45B GADD45G GAL3ST4 GAPDH GARRE1 GAS2L3 GATAD2A GCLC GDF15 GGA1 GGNBP2 GIMAP1 GIMAP7 GIMAP8 GIT2 GLA GLIPR1 GLMP GLOD4 GLRX5 GLTP GLUD1 GLUL GM2A GNAI2 GNB2 GNL2 GNL3 GNPTG GNS GON4L GPNMB GPR183 GPR65 GPR82 GPX4 GRHPR GRK3 GRN GSAP GSTO1 GTF2H5 GTF3A GUSB H1-0 H1-10 H1-4 H2AJ H2AZ2 H3-3A H4C3 HBEGF HCLS1 HCST HDAC9 HEBP1 HEBP2 HERPUD1 HES1 HHEX HIF1A HIPK3 HK1 HLA-A HLA-B HLA-C HLA-DPB1 HLA-DQA1 HLA-DRB5 HM13 HMGN2 HNMT HNRNPDL HNRNPF HNRNPH3 HNRNPR HOOK3 HSD11B2 HSP90AA1 HSP90AB1 HSP90B1 HSPA1A HSPA1B HSPA5 HSPA6 HSPA8 HSPA9 HSPB1 HSPD1 HSPH1 HTATSF1 ICAM1 ICE2 IDS IER2 IER3 IFI16 IFI27 IFI35 IFI44 IFI44L IFI6 IFIT2 IFIT3 IFITM2 IFITM3 IFNGR1 IFT74 IGF1 IGFBP4 IGFBP7 IGSF6 IL1B IL6R ILK IMMT IMPACT ING2 INSIG1 INTS10 IPO7 IQGAP2 ISG15 ITGB1BP1 ITPR2 ITSN1 ITSN2 JAML JPT1 JUN JUNB JUND KATNBL1 KCTD12 KDELR1 KDELR2 KDSR KHDRBS1 KIAA0930 KIF2A KLF10 KLF13 KLF4 KLF6 KLF9 KMT2A KNG1 KPNA2 KPNA3 KPNB1 KRT10 LAMTOR3 LAMTOR5 LAP3 LBR LDAF1 LDHA LEPROT LGALS1 LGALS3 LGALS3BP LGALS9 LGMN LIAS LILRB3 LIMD2 LIPA LITAF LLPH LMAN2 LMNA LNPEP LPAR6 LPP LRMDA LRRFIP2 LSM2 LSM5 LSM8 LST1 LTA4H LUZP1 LY6E LY86 LYN LYPLA1 LYST LYVE1 MACROH2A1 MAF MAFF MAGOH MAN1A1 MAP1LC3B MAP3K13 MAP3K5 MAP3K8 MAPKAPK3 MAPRE1 MAT2B MBNL1 MCFD2 MCL1 MCOLN1 MCRIP1 MDFIC MEAF6 MED11 MEF2A MEF2C METAP2 METTL23 MGAT4A MGST3 MIA2 MID1IP1 MIF4GD MIOX MIX23 MKI67 MMADHC MMP24OS MOB1A MOB1B MOB4 MPDU1 MPEG1 MPG MRC1 MRPL1 MRPL14 MRPL16 MRPL19 MRPL20 MRPL27 MRPL3 MRPL34 MRPL57 MRPS15 MRPS18B MRPS23 MRPS31 MRPS6 MS4A4A MS4A6A MSL3 MSN MSRB2 MT-ATP6 MT-ATP8 MT-CO2 MT-CO3 MT-CYB MT-ND1 MT-ND2 MT-ND3 MT-ND4 MT-ND4L MT-ND5 MT1E MT1G MTIF2 MX1 MXD1 MXD4 MXI1 MYDGF MYLIP MZT2B NAGA NAP1L1 NBN NBPF14 NCBP2 NCOA3 NCOA4 NCOR1 NDUFA1 NDUFA2 NDUFA5 NDUFAB1 NDUFB10 NDUFB4 NDUFB7 NDUFS5 NDUFS8 NECAP2 NFATC2 NFKBIA NFKBIE NFKBIZ NFU1 NIBAN1 NKIRAS2 NLRP1 NME3 NOC3L NOL7 NONO NOP53 NOP58 NPC2 NQO2 NR1D2 NR4A1 NR4A2 NR4A3 NSL1 NT5C3A NT5DC1 NUBP1 NUDC NUDT3 NUP50 NXF1 OAS1 OCIAD1 OCIAD2 OLR1 OSER1 OST4 OTOA OTUD1 OTUD6B OTULINL P2RY14 PA2G4 PAF1 PAFAH1B1 PARP1 PARP8 PARP9 PARVG PAX8 PCBP1 PCF11 PCM1 PCNP PDP1 PDZK1IP1 PEA15 PECAM1 PFKL PGLS PHACTR1 PHF11 PHF14 PHF20L1 PHF6 PHLDA1 PIK3R1 PIM3 PIN1 PKM PLA2G15 PLA2G7 PLAGL1 PLAUR PLD4 PLIN2 PLPP5 PLXND1 PMAIP1 PMVK PNISR PNPLA8 POLR2J POLR2L POU2F2 PPA2 PPHLN1 PPIF PPIG PPM1G PPM1K PPP1CC PPP1R15A PPP1R15B PPP2R2A PPP3CA PPT1 PRDM1 PRDX5 PRDX6 PRELID1 PRKACB PRKAR2A PRMT9 PRPF18 PRPF6 PRXL2A PSAP PSENEN PSMA5 PSMC4 PSMC6 PSME2 PSME3IP1 PSMG2 PTGES3 PTGR1 PTGS1 PTGS2 PTPN11 PTPN12 PTPN18 PTPN6 PTPRA PTPRE PUF60 PUM1 PURA PURB PVALB PWP1 QKI QSER1 RAB11FIP1 RAB18 RAB1A RAB20 RAB21 RAB31 RAB32 RAB3GAP1 RAB42 RAB5C RAB8A RABAC1 RABEP1 RABL6 RAD51C RAP2B RASA2 RASGEF1B RASSF4 RBBP6 RBBP7 RBL2 RBM26 RBM42 RBM5 RBMX2 RBP5 RBPJ RCSD1 RECQL REL RERE RESF1 REX1BD REXO2 RGCC RGS1 RGS18 RGS19 RGS2 RHOG RIDA RIF1 RILPL2 RNASE1 RNASEH2B RNASET2 RNF125 RNF19A RNF4 RNH1 ROCK1 ROMO1 RPAP3 RPL23 RPL27 RPL3 RPL35 RPL36 RPL41 RPL6 RPP38 RPS21 RPS26 RPS29 RPS4X RPS4Y1 RPSA RRAGA RRBP1 RSBN1L RSF1 RUFY3 RUNX1 SAMD9L SAMSN1 SAT1 SAV1 SCAMP2 SCCPDH SCNM1 SCO1 SDHAF2 SDHD SEC11A SEC14L1 SEC23B SEC23IP SEC62 SECISBP2 SECTM1 SELENOF SELENOH SELENOP SELENOS SENP6 SEPHS2 SERBP1 SERINC3 SERPINA1 SERPINB1 SESN1 SF3B4 SF3B5 SFPQ SFT2D1 SGK1 SGK3 SGMS1 SH3BGRL3 SHISA5 SIGLEC10 SIVA1 SKAP2 SKIC3 SKIL SLAMF8 SLC12A1 SLC1A3 SLC1A5 SLC20A1 SLC25A5 SLC30A9 SLC39A10 SLC40A1 SLC43A2 SLC4A7 SLC66A2 SLCO2B1 SLK SLPI SMAP1 SMAP2 SMC3 SMC6 SMIM10L1 SMIM30 SNAP23 SNRPA1 SNRPE SNRPG SNW1 SNX17 SNX18 SOCS3 SOD2 SON SP100 SP110 SPCS1 SPG11 SPG7 SPIN1 SPN SPP1 SPTY2D1 SQOR SQSTM1 SRA1 SREK1 SRGAP2 SRGN SRPK2 SRRM1 SRSF10 SRSF3 SRSF4 SRSF7 SRSF9 SS18L2 SSNA1 SSR1 SSR3 ST3GAL5 ST3GAL6 STAB1 STAT1 STAT3 STAU2 STK38L STMP1 STOM STX4 STX7 SUCLG1 SUCNR1 SUGP2 SULT1A1 SUMO2 SUPT4H1 SUSD6 SUZ12 SYAP1 SYNRG TACSTD2 TAF15 TAF1B TAGAP TANK TAOK1 TASL TATDN1 TBC1D12 TBC1D4 TBC1D5 TBXAS1 TCEAL3 TCEAL4 TCEANC2 TERF1 TERF2IP TFEC TFG TFRC TGIF1 THAP5 THEM4 TIMM13 TIMM9 TIMMDC1 TIPARP TLE4 TLE5 TLN1 TLR2 TLR4 TLR5 TMA7 TMED5 TMED9 TMEM107 TMEM167B TMEM205 TMEM213 TMEM223 TMEM260 TMEM263 TMEM50B TMEM51 TMEM52B TMEM59 TMEM69 TMEM70 TMT1A TNF TNFAIP3 TNFAIP8 TNFRSF12A TNFRSF14 TNFSF10 TNRC6A TNRC6B TOMM20 TOMM7 TOMM70 TOP1 TOP2A TPP2 TPT1 TRAM1 TRAPPC3 TRAPPC6A TREM2 TRIM13 TRIM14 TRIM24 TRIM44 TRIR TSC22D1 TSG101 TSPAN1 TSPAN31 TSPYL1 TSPYL2 TTC17 TUBA1B TUBA1C TUBB TUBB4B TUT4 TUT7 TXN TXNDC17 TXNIP TXNRD1 TYMP TYROBP TYW3 U2SURP UBAC2 UBALD2 UBC UBE2B UBE2D1 UBE2D2 UBE2D3 UBE2I UBE3A UBXN1 UCP2 UFSP2 UGCG UHMK1 UMOD UPF2 UPF3A UQCC2 URI1 USP1 USP34 USP47 USP48 USP7 UTRN UVRAG VAV3 VCAM1 VCP VDAC1 VEGFA VIM VKORC1 VMA21 VPS13C VPS29 VPS36 VSIG4 VTA1 VTI1B WAC WAS WASF2 WASHC3 WASHC4 WBP2 WBP4 WDFY4 WDR75 WFDC2 WLS WSB1 WTAP WWP1 XPC XRCC4 XRN1 YBX3 YME1L1 YWHAB YWHAE YY1 ZBTB1 ZBTB35 ZBTB38 ZC3H14 ZC3H7A ZCCHC17 ZEB2 ZFAND2A ZFP36 ZFP36L2 ZMIZ1 ZMPSTE24 ZNF106 ZNF160 ZNF267 ZNF317 ZNF331 ZNF770 ZSWIM6

Column: DataSheet_6.xls-DC-gene_id
Caption: Click here for additional data file
Genes (949): AAK1 ABCA1 ABRACL ACAA2 ACADM ACAP2 ACAT1 ACAT2 ACIN1 ACO2 ACP1 ACTB ACTG1 ACTN1 ACTR2 ADAM28 ADAP2 ADD3 ADIRF AFF4 AIG1 AKAP12 AKAP17A AKAP7 AKR1A1 ALCAM ALDH6A1 ALDOB ALKBH7 AMZ2 ANAPC13 ANKRD36 ANKRD37 ANP32E ANXA2 AP2A2 AP2B1 AP2S1 AP3B1 APMAP APOBEC3C APOC1 AQP2 AREG ARF1 ARF4 ARGLU1 ARHGAP12 ARHGAP15 ARHGAP18 ARHGAP22 ARHGAP5 ARHGAP9 ARHGDIB ARL14EP ARL4C ARL5B ARL6IP5 ARPC1B ARPC3 ARPP19 ASAP1 ASF1A ASH1L ATF3 ATG14 ATP1B1 ATP1B3 ATP5F1B ATP5IF1 ATP5ME ATP5MF ATP5MK ATP5PB ATP5PD ATP6AP1 ATP6V0D1 ATP6V1B2 AUP1 B4GALT1 BAG3 BANF1 BASP1 BAX BAZ2B BBOX1 BCAS2 BCL2A1 BCLAF1 BHLHE40 BHMT2 BICD2 BLOC1S1 BLVRB BNIP2 BNIP3L BRD2 BRD7 BRK1 BTF3 BTG1 BTG2 BUD23 C11orf58 C1orf162 C1orf52 C5AR1 C9orf78 CALM2 CAPZB CARD16 CASP4 CAT CBX3 CCDC107 CCDC59 CCDC6 CCL20 CCL3 CCL3L1 CCL4 CCL4L2 CCND1 CCNH CCNT1 CCR5 CCR7 CCRL2 CCT5 CD14 CD151 CD1C CD1E CD37 CD4 CD46 CD52 CD53 CD68 CD74 CD82 CD83 CD84 CDC42SE1 CDC73 CDKN1A CDKN1C CEBPB CEP350 CEP63 CEP85L CEPT1 CFDP1 CFLAR CFP CGAS CHCHD1 CHCHD10 CHCHD2 CHD1 CHML CHMP1B CHORDC1 CIAO2B CIITA CISD2 CITED2 CLEC2B CLIC2 CLIP1 CLN8 CLU CMBL CMPK1 CMTM3 CMTM6 CNOT4 CNTRL COTL1 COX17 COX6C COX7A2L COX7B CPVL CRBN CREBRF CREG1 CREM CRYL1 CSF2RA CSNK1A1 CSNK2A1 CSTB CTBP2 CTNNB1 CTSB CTSD CTSH CTTNBP2NL CUBN CUTA CWF19L2 CXCL14 CXCL16 CXCL2 CXCL8 CXCR4 CXXC5 CYSTM1 CYTH1 CYTIP DAPP1 DCAF5 DCXR DDIT4 DDX1 DDX21 DDX3Y DDX46 DDX52 DDX6 DHRS4 DNAJA1 DNAJB1 DNAJB9 DNAJC10 DNAJC15 DNAJC2 DNAJC21 DNAJC8 DNTTIP2 DRAM2 DST DSTN DUSP1 DUSP10 DUSP2 DUSP5 DYNC1LI1 EBAG9 EEF1A1 EEF1D EEF2 EFR3A EID1 EIF1 EIF1AX EIF2S2 EIF3A EIF3E EIF3F EIF3G EIF3I EIF4A3 EIF4G2 EIF4H EIF5A ELF1 ELF3 ELL2 EMD EMP3 ENO1 ENY2 EPB41 EPC1 ERAP2 EREG ERH ERICH1 ESCO1 ETS2 EXOC1 EXOSC8 FAAP20 FABP5 FAM110A FAM162A FAM174C FBL FBP1 FBXO9 FCGR2A FCGR3A FCHSD2 FCN1 FERMT3 FGL2 FKBP2 FKBP3 FKBP8 FLII FNBP4 FNTA FOSB FOXO3 FOXP1 FRG1 FTH1 FTL FTSJ3 FXYD4 FYRD1 G0S2 G3BP1 GABARAPL2 GADD45GIP1 GALM GAPDH GAPT GATAD1 GATM GBP1 GBP2 GBP4 GDF15 GGNBP2 GHITM GIGYF2 GLUL GM2A GNAI2 GNAI3 GNB2 GNL3 GOLIM4 GPAT3 GPBP1 GPCPD1 GPR183 GPRIN3 GPX1 GPX3 GRN GSTK1 GTF2B H2AJ H2AZ2 H3-3A H3-3B H4C3 HADHB HAVCR2 HBEGF HBP1 HCAR2 HEBP2 HERPUD1 HES1 HES4 HEXA HEXB HINT2 HLA-A HLA-B HLA-C HLA-DQB1 HLA-E HLA-F HMGB1 HMGB2 HMGN1 HMGN2 HNRNPAB HNRNPH1 HNRNPH3 HNRNPR HNRNPU HOXA5 HP1BP3 HPF1 HSBP1 HSD17B11 HSP90AA1 HSP90AB1 HSPA1A HSPA1B HSPA6 HSPA8 HSPA9 HSPB1 HSPD1 HSPE1 HSPH1 HTATSF1 ICAM1 IDH3B IDI1 IER3 IFI16 IFI27 IFI44L IFI6 IFIT2 IFITM2 IFNAR1 IFRD1 IGFBP7 IGSF6 IK IKBIP IL18 IL1B IL1RN ILK INSIG1 IQGAP1 IRF1 IRF2 IRF2BP2 IRF7 IRF8 ISCU ISG15 ISG20L2 ITGA4 ITSN2 IVNS1ABP JAK1 JMY JUN JUNB JUND KATNBL1 KDM6B KHDRBS1 KIAA0232 KIF2A KLF10 KLF4 KLF6 KMT2A KMT2E KNG1 KRAS KRT10 KYNU LACTB LAIR1 LAMP2 LAP3 LAPTM4A LARP7 LARS1 LDHA LDHB LDLRAD4 LGALS1 LGALS3 LIMD2 LITAF LMAN1 LMNA LPAR6 LPIN2 LRP2 LRRFIP2 LSM3 LSP1 LY6E LYSMD2 LYST MAFB MAGOH MAL MAN2A1 MAP1LC3B MAP3K1 MAP3K5 MAP3K8 MAPKAPK2 MCL1 MED29 MEF2A MEF2C MEF2D MFSD1 MGAT1 MGST2 MIA3 MIDN MIF MIMS1 MIOX MLEC MOB1A MORF4L1 MRPS25 MRPS34 MS4A6A MSN MT-ATP6 MT-ATP8 MT-CO2 MT-ND1 MT-ND2 MT-ND3 MT-ND4 MT-ND4L MT-ND5 MT-ND6 MT1G MT1H MT2A MTF2 MX1 MYADM MYL12A MYL12B NAAA NAMPT NAT8 NBPF14 NCBP3 NCF4 NCKAP1L NCOA7 NDEL1 NDUFA1 NDUFA10 NDUFA5 NDUFAB1 NDUFB10 NDUFB11 NDUFB5 NDUFB8 NDUFC1 NDUFS3 NDUFS8 NDUFV1 NDUFV3 NET1 NEU1 NFE2L2 NFIC NFKB1 NFKBIA NHP2 NIN NINJ1 NIPSNAP2 NLRP3 NONO NOP53 NR4A1 NR4A2 NR4A3 NSD1 NSRP1 NUCKS1 NXT1 OFD1 OGA OGFRL1 OLR1 OS9 OSBPL11 OSM OSTF1 OTUB1 OTULIN OXSR1 P4HA1 P4HB PABPC1 PABPC4 PAG1 PAIP2 PAK1 PAK2 PAPOLA PAPOLG PAXBP1 PCBP1 PCBP2 PCNX2 PDCD6IP PDIA3 PDLIM5 PFDN4 PFDN6 PFKFB3 PFN1 PGK1 PHACTR4 PHB1 PHB2 PHF20 PHF3 PHLDA1 PHLDA2 PIAS1 PILRA PIM3 PKM PLAU PLAUR PLD3 PLD4 PLK2 PLXDC2 PNP POLR2E POLR2K POLR2L POMP PPA1 PPCS PPHLN1 PPIA PPIB PPIF PPP1CB PPP1R10 PPP1R15B PPP2CA PPP2R5A PPT1 PRDM1 PRDX1 PRKAR1A PRKRIP1 PRNP PRP4K PRPF38B PRPF6 PRR14L PSAP PSEN1 PSMA1 PSMB3 PSMB4 PSMB7 PSMD7 PSME2 PTER PTGER4 PTGS2 PTP4A1 PTPN11 PTPN22 PTX3 PUF60 QPRT RAB11B RAB11FIP1 RAB14 RAB20 RAB21 RAB2A RAB35 RAB3GAP1 RAB4A RAB8A RAB8B RABEP1 RAC2 RALA RALY RANBP2 RAP1A RASSF3 RASSF4 RASSF5 RB1CC1 RBM23 RBM26 RBM3 RBM33 RBM6 RBM8A RBX1 RCSD1 RDX REL RELT RERE RGCC RGS1 RGS18 RGS19 RHOB RHOG RIPK2 RNASEK RNF125 RNF168 RNF19A RNF44 RNF7 ROMO1 RPAIN RPL12 RPL13A RPL18 RPL19 RPL21 RPL28 RPL3 RPL32 RPL37A RPL38 RPL4 RPL41 RPL6 RPL7A RPLP0 RPLP2 RPN1 RPS10 RPS12 RPS14 RPS19 RPS19BP1 RPS2 RPS21 RPS26 RPS29 RPS3 RPS9 RPSA RSL1D1 RTRAF RUNX1 RYBP S100A4 S100A6 S100A9 SAFB SAFB2 SARAF SCLT1 SDCBP SDS SEC11C SEC13 SEC14L1 SEC63 SECISBP2L SELENOK SERINC1 SERINC3 SERP1 SET SF1 SF3B5 SF3B6 SFPQ SGK1 SH3BGRL SHOC2 SHTN1 SIAH1 SIVA1 SLAMF7 SLC25A3 SLC25A36 SLC25A5 SLC2A3 SLC39A10 SLC8A1 SLFN11 SMARCC1 SMARCC2 SMC6 SMIM14 SMIM24 SNAI1 SNN SNRNP25 SNRNP27 SNRPB SNRPD1 SNRPD2 SNRPF SNX18 SNX3 SNX9 SOCS3 SOD1 SOD2 SORL1 SP110 SP140L SPAG9 SPART SPATS2L SPECC1 SPI1 SPIB SPTY2D1 SRGN SRI SRP14 SRP72 SRRM1 SRSF2 SRSF3 SRSF7 SRSF9 SSNA1 SSR3 ST13 ST3GAL6 STAG2 STAMBP STAU1 STK17A STMN1 STOML2 STX11 STXBP3 SUCLG1 SUDS3 SUMO1 SUPT16H SYAP1 SYNE2 SYNGR2 TACC1 TACSTD2 TAF11 TAF7 TAGLN2 TANK TAOK1 TASL TBL1X TCERG1 TCP1 TFEC TGFBI TGOLN2 THBD THEMIS2 THOC2 THRAP3 THUMPD1 TIMM13 TIMM17B TIPARP TLK2 TM2D3 TM9SF3 TMBIM4 TMCO1 TMEM147 TMEM156 TMEM167A TMEM176A TMEM176B TMEM179B TMEM230 TMEM256 TMPO TNF TNFAIP3 TNFSF13B TNRC6A TNRC6B TOB2 TOP1 TOP2B TOPORS TPM3 TPM4 TPRKB TRAPPC1 TRIM44 TRIM8 TRMT10C TRMT112 TSC22D1 TSG101 TTC3 TUBA1A TUBA1B TUBA1C TUBB TUBGCP2 TUFM TXN TYMP U2SURP UBC UBE2B UBE2E1 UBE2F UBE2I UBE2J1 UBE2N UBE2Q2 UBQLN1 UCP2 UFM1 UGCG UGT2B7 UMOD UPF2 UPF3A UQCRH USF2 USP36 VAMP8 VASP VAV3 VIM VMA21 VMO1 VOPP1 VPS26A VRK3 VSIR WBP11 WBP2 WDR1 WDR70 WFDC2 WIPI2 WSB1 XPC YAF2 YBX3 YIF1B YWHAB YWHAH YWHAQ ZBED11 ZBTB1 ZBTB10 ZC3H14 ZC3H7A ZFAND2A ZFAND5 ZFP36 ZFP36L2 ZFR ZMAT2 ZNF106 ZNF148 ZNF207 ZNF22 ZNF267 ZNF292 ZNF331 ZNF703 ZNF791 ZRSR2 ZYX
